Paper: PMC10303331
Gene lists read by software from the paper's tables and supplementary files (Rummagene). Names were converted to human gene symbols, whatever the organism studied; row order is not kept.

Column: 12885_2023_11057_MOESM4_ESM.xlsx-GEO_diff-Table_S4_Differential_expressed_genes_between_the_glioma_patient_subgroups_classified_by_the_median_expression_level_of_ISG20
Caption: on DEGs between patients with high or low expression levels of ISG20. There were 2,62**4**  Additional file 4. Table S4
Genes (2464): A2ML1 ABCA13 ABCC3 ABCC8 ABI3 ABRACL ACAA2 ACAP1 ACBD7 ACCS ACE ACP3 ACP5 ACSL6 ACSS3 ACTA2 ACTG2 ACTL10 ACTL6B ACTN1 ACVR1C ACVR2B ADA2 ADAM11 ADAM12 ADAM22 ADAM29 ADAM33 ADAMDEC1 ADAMTS1 ADAMTS14 ADAMTS17 ADAMTS18 ADAMTS19 ADAMTS20 ADAMTS3 ADAMTS7 ADAMTSL4 ADARB2 ADCY2 ADCY5 ADCYAP1R1 ADGRA1 ADGRB1 ADGRB3 ADGRE1 ADGRE2 ADGRG7 ADGRV1 ADHFE1 ADM ADM2 ADPRH ADRA1A ADSS1 AEBP1 AFAP1L1 AFF2 AFF3 AFP AGBL2 AGTRAP AHR AJAP1 AK5 AKAP6 AKR1C1 AKR1C3 ALDH1A3 ALDH3A1 ALDH5A1 ALDOC ALOX12B ALOX5 ALOX5AP ALPK2 AMER2 AMER3 AMIGO2 AMOTL2 AMZ1 ANG ANGPT2 ANGPTL4 ANK1 ANKFN1 ANKK1 ANKRD22 ANKRD24 ANKRD26 ANKRD30BL ANKRD34C ANKRD53 ANKS1B ANO3 ANO4 ANPEP ANXA1 ANXA2 ANXA5 AOX1 APCDD1L APLN APLNR APOBEC3B APOBEC3C APOBEC3D APOBEC3F APOBEC3G APOC2 APOL1 APOL4 AQP1 AQP5 AQP9 ARAP3 ARC AREG ARFGEF3 ARHGAP15 ARHGAP18 ARHGAP28 ARHGAP32 ARHGAP36 ARHGAP44 ARHGDIB ARHGDIG ARID5A ARK2C ARL4C ARL9 ARPC1B ARPP21 ARSD ARSF ARSJ ASAH2B ASB5 ASB9 ASCL2 ASF1B ASIC1 ASIC2 ASIC4 ASPDH ASPM ASPN ASXL3 ATCAY ATF3 ATF5 ATOH7 ATOH8 ATP1A3 ATP2B2 ATP2B3 ATP2C2 ATP6V1G2 ATP8A1 ATP8A2 ATP9A ATRNL1 AURKA AURKB B2M B3GALT2 B3GAT2 B3GNT5 B3GNT7 B3GNT8 BACE2 BANK1 BASP1 BATF BATF2 BATF3 BCAN BCAT1 BCL11B BCL2A1 BCL2L12 BCL3 BCL7A BCR BDKRB2 BEND4 BEST3 BEST4 BGN BICDL1 BIRC3 BIRC5 BMP2 BRSK2 BSN BST1 BST2 BTBD17 BTBD8 BUB1 BUB1B C11orf21 C14orf132 C16orf54 C1QA C1QB C1QC C1QL2 C1QL3 C1QTNF1 C1R C1RL C1S C1orf162 C1orf54 C1orf87 C2 C20orf203 C20orf204 C3 C3orf52 C4orf50 C5AR1 C6orf141 C6orf15 C7orf57 CA10 CA12 CA2 CA3 CA9 CABLES1 CABP1 CABP4 CACNA1A CACNA1B CACNA1D CACNA1E CACNA1H CACNA1I CACNA2D1 CACNA2D2 CACNA2D3 CACNG2 CACNG3 CACNG8 CADM2 CALB1 CALCRL CALD1 CALHM6 CALN1 CALU CALY CAMK2A CAMK4 CAMKV CAMSAP3 CAPG CAPN5 CARD16 CARD19 CARMIL2 CARMIL3 CASKIN1 CASP1 CASP4 CASP5 CASP6 CASP8 CASTOR2 CATSPER1 CATSPERZ CAV1 CAV2 CAVIN1 CAVIN3 CBFA2T3 CBLN1 CBLN2 CBR1 CCBE1 CCDC120 CCDC141 CCDC144A CCDC152 CCDC177 CCDC178 CCDC8 CCDC85A CCDC89 CCK CCKBR CCL18 CCL2 CCL20 CCL5 CCL7 CCL8 CCN1 CCN4 CCNA2 CCNB1 CCNB2 CCNB3 CCR1 CCR2 CCR5 CCR7 CCRL2 CCSER1 CD101 CD14 CD151 CD163 CD180 CD2 CD24 CD247 CD248 CD274 CD276 CD28 CD300A CD300C CD300LB CD300LF CD300LG CD36 CD3D CD3E CD40 CD44 CD48 CD5 CD52 CD53 CD58 CD6 CD63 CD68 CD69 CD7 CD70 CD72 CD74 CD79B CD80 CD8A CD93 CD96 CD99 CDC20 CDC25C CDC26 CDC42EP5 CDC45 CDC6 CDCA2 CDCA7L CDCA8 CDCP1 CDH10 CDH12 CDH13 CDH18 CDH20 CDH22 CDH7 CDH8 CDH9 CDHR1 CDHR5 CDK1 CDK2 CDK5R1 CDK5R2 CDKL5 CDKN1A CDKN2C CDKN3 CDNF CDSN CDYL2 CEACAM1 CEBPB CEBPD CECR2 CELF3 CELF4 CELF5 CELSR1 CELSR3 CENPA CENPE CENPK CENPU CEP112 CEP126 CEP55 CES1 CFAP107 CFAP144 CFAP45 CFAP61 CFAP73 CFAP74 CFAP90 CFAP96 CFB CFD CFH CFI CGAS CHAF1B CHD5 CHD7 CHGA CHGB CHI3L1 CHI3L2 CHIT1 CHODL CHRM1 CHRM2 CHRM4 CHRNA1 CHRNA2 CHRNA4 CHRNA7 CHRNA9 CHRNB2 CHST6 CHST9 CIITA CIMAP1B CIMAP3 CISH CITED1 CKAP2L CKMT1A CKMT1B CKS2 CLCF1 CLDN23 CLDN7 CLDN9 CLEC10A CLEC12A CLEC17A CLEC18A CLEC18B CLEC18C CLEC2B CLEC2L CLEC4F CLEC5A CLEC7A CLGN CLIC1 CLIC5 CLIC6 CLSTN2 CLVS2 CMKLR2 CMPK2 CMTM7 CMYA5 CNGA3 CNGA4 CNKSR1 CNKSR2 CNMD CNN1 CNNM1 CNTN1 CNTN3 CNTN4 CNTN6 CNTNAP2 CNTNAP4 CNTNAP5 COL11A2 COL13A1 COL14A1 COL15A1 COL1A1 COL1A2 COL22A1 COL26A1 COL3A1 COL4A1 COL4A2 COL5A1 COL5A2 COL6A2 COL6A3 COL8A1 COL8A2 COL9A3 COLEC11 COPZ2 CORO6 COXFA4L2 COXFA4L3 CP CPA4 CPEB3 CPLX1 CPLX2 CPLX3 CPNE5 CPNE6 CPNE9 CPQ CPVL CR1 CRB2 CREB3L1 CREG2 CRHR1 CRIP1 CRLF1 CRTAC1 CRTAM CRY2 CRYM CSDC2 CSF3 CSMD1 CSMD3 CSRNP3 CST7 CSTA CTF1 CTHRC1 CTNNA3 CTSC CTSK CTSS CTSW CTSZ CTTNBP2 CTXN3 CUX2 CXCL1 CXCL10 CXCL11 CXCL14 CXCL6 CXCL8 CXCL9 CXCR2 CXCR3 CXCR4 CXCR6 CXXC4 CYB5R2 CYBA CYP19A1 CYP1A1 CYP27A1 CYP27B1 CYP27C1 CYP2A6 CYP2D6 CYP2E1 CYP2S1 CYP7B1 CYS1 CYTIP CYTL1 DAAM2 DAB1 DACH1 DACH2 DAPL1 DAPP1 DCAF12L2 DCC DCN DCT DCTD DCX DDB2 DDIT4L DDN DDX25 DEFA1B DEFB119 DEGS2 DENND2D DEPDC1 DEPDC1B DEPP1 DERL3 DES DGCR6 DGKB DGKI DGKK DHRS2 DIRAS2 DIRAS3 DISP3 DLG2 DLGAP1 DLGAP2 DLGAP3 DLGAP5 DLK1 DLK2 DLL1 DLL3 DMBX1 DMRTA2 DNAH11 DNAH7 DNAH9 DNAI4 DNAJC12 DNAJC22 DNM3 DOC2A DOC2B DOCK3 DOK2 DOK3 DOK6 DPEP1 DPP10 DPP4 DPPA4 DPY19L1 DPYD DRC1 DRC5 DRD1 DRD5 DRP2 DSCAM DSCAML1 DSG2 DTX4 DUSP10 DUSP23 DUSP26 DUSP4 DUSP5 DUSP6 DUSP9 DYNC1I1 DYNLT3 DYNLT4 DYNLT5 E2F7 E2F8 ECHDC2 ECM2 ECRG4 ECSCR EDARADD EDN3 EFCAB5 EFEMP1 EFEMP2 EFHC2 EGFLAM EGR1 EHD2 EHD4 EID3 EIF4E1B ELAVL2 ELAVL4 ELF4 ELFN2 EMILIN1 EMILIN2 EMILIN3 EMP1 EMP3 EMX1 EN1 EN2 ENG ENHO ENPEP ENPP1 EPB41L4B EPCIP EPHA10 EPHA2 EPHA6 EPHB1 EPOP EPSTI1 ERBB4 ERC2 ERCC6L2 ERP27 ESCO2 ESM1 ESPL1 ESPNL ESX1 ETNPPL ETV2 ETV4 ETV7 EVA1B EVA1C EVC EVC2 EXO1 EXOC3L2 EYA1 EYA2 EYA4 EYS F11R F13A1 F2RL2 F2RL3 F3 F5 F7 FA2H FABP5 FABP7 FADS6 FAIM2 FAM110B FAM111B FAM114A1 FAM131C FAM133A FAM135B FAM13C FAM163A FAM163B FAM167A FAM168A FAM171A1 FAM171A2 FAM177B FAM181A FAM20A FAM20C FAM222A FAM3B FAM86B2 FAP FAS FAT3 FAXC FBLIM1 FBLL1 FBLN1 FBLN5 FBLN7 FBP1 FBXL16 FBXO17 FBXO39 FBXO40 FCER1G FCGBP FCGR1A FCGR2A FCGR2B FCGR2C FCGR3A FCGR3B FCHSD1 FCHSD2 FCN3 FERMT1 FERMT3 FES FEZF1 FEZF2 FGF12 FGF13 FGF17 FGF9 FGFBP2 FGFBP3 FGFRL1 FGL2 FHDC1 FHL3 FILIP1L FKBP10 FKBP5 FKBP9 FLG FLNC FLRT1 FMOD FN1 FNDC11 FOS FOSL1 FOXJ1 FOXM1 FOXP2 FOXS1 FPR1 FPR2 FPR3 FREM2 FRMPD1 FRMPD2 FRMPD4 FRRS1 FRRS1L FRY FRZB FSD1L FSTL1 FSTL4 FSTL5 FTL FUCA2 FUT9 FXYD5 FXYD6 FYB2 FZD6 G0S2 G6PC2 GABBR1 GABBR2 GABRA1 GABRA3 GABRA4 GABRA5 GABRB1 GABRB2 GABRB3 GABRD GABRG1 GABRG2 GABRQ GAD1 GAD2 GADD45A GADD45B GAL GALNT13 GALNT14 GALNT17 GALNT3 GALNT5 GALNT9 GALNTL6 GAP43 GAPT GAS2L3 GATA3 GATA4 GATA5 GBP1 GBP2 GBP3 GBP5 GCH1 GCK GCOM1 GCSH GDA GDAP1L1 GDF10 GDF15 GDF5 GDNF GDPD1 GFRA1 GGACT GGTA1 GIMAP2 GJA3 GJB2 GJB6 GJC1 GJD2 GJD3 GLIPR1 GLIS1 GLMP GLP1R GLP2R GLRA3 GLRX GLS2 GLT1D1 GLUD1 GLUD2 GMFG GNAL GNAO1 GNG12 GNG13 GNG5 GNGT2 GNLY GOLGA6B GOLGA7B GPLD1 GPNMB GPR141 GPR158 GPR17 GPR173 GPR179 GPR183 GPR21 GPR22 GPR26 GPR27 GPR3 GPR39 GPR45 GPR6 GPR61 GPR65 GPR75 GPR82 GPR83 GPR84 GPRC5A GPX7 GPX8 GRAMD1B GRB14 GREB1L GREM2 GRHL3 GRIA1 GRIA2 GRIA4 GRID1 GRID2 GRID2IP GRIK2 GRIK4 GRIN1 GRIN2A GRIN2B GRIN2C GRIN3A GRIP1 GRIP2 GRM1 GRM2 GRM4 GRM5 GSAP GSDMA GSDMD GSX2 GTSE1 GTSF1 GUSB GZMA GZMB GZMH GZMK H2AJ H2BC11 H2BC12 H2BC9 HAMP HAND2 HAPLN1 HAVCR2 HBB HBQ1 HCLS1 HCN1 HCST HDAC4 HDC HDHD3 HECW1 HERC5 HES5 HES6 HEXB HFE HFM1 HGD HGF HILPDA HIP1R HIPK2 HJURP HK3 HLA-A HLA-B HLA-C HLA-DMA HLA-DMB HLA-DOA HLA-DOB HLA-DPA1 HLA-DPB1 HLA-DQA1 HLA-DQA2 HLA-DQB1 HLA-DQB2 HLA-DRA HLA-DRB1 HLA-DRB5 HLA-F HLF HMGA2 HMGCLL1 HMGN5 HMMR HMOX1 HMX1 HOATZ HOOK1 HOPX HOXA1 HOXA10 HOXA11 HOXA2 HOXA3 HOXA4 HOXA5 HOXA6 HOXA7 HOXA9 HOXB13 HOXB2 HOXB3 HOXB4 HOXB5 HOXB6 HOXB7 HOXB8 HOXB9 HOXC10 HOXC11 HOXC13 HOXC4 HOXC5 HOXC6 HOXC8 HOXC9 HOXD10 HOXD11 HOXD13 HOXD3 HOXD9 HP HPCAL4 HPD HPR HPSE2 HRH1 HRH3 HRNR HS3ST3A1 HS3ST3B1 HS3ST4 HSD17B3 HSD3B7 HSF2BP HSFX2 HSH2D HSPA12A HSPA6 HSPB1 HSPB6 HSPB7 HSPG2 HTATIP2 HTR1A HTR1E HTR2A HTR2C HTR5A HTR6 HTRA3 IBSP ICAM1 ICAM5 ICOS IDO1 IER5L IFI30 IFI35 IFI44 IFI6 IFITM1 IFITM2 IFITM3 IFNGR2 IGF2BP2 IGF2BP3 IGFALS IGFBP2 IGFBP3 IGFBP4 IGFBP5 IGFBP6 IGFBP7 IGFBPL1 IGFN1 IGSF9B IKBIP IL10 IL13RA2 IL15 IL17D IL18 IL1A IL1B IL1R1 IL1R2 IL1RAP IL1RAPL1 IL1RN IL2RA IL2RB IL2RG IL32 IL33R IL4I1 IL6 IL7 IL7R INA INAFM1 INHBC INMT INSM2 INSYN2B IPCEF1 IPMK IQGAP1 IQGAP2 IQGAP3 IQSEC3 IRAK2 IRF1 IRF7 IRX2 IRX5 ISG15 ISL2 ISLR ISM1 ITGA1 ITGA2 ITGA3 ITGA4 ITGA5 ITGA7 ITGAL ITGB2 ITGB3 ITGB7 ITK ITPRIPL1 JADE3 JAK3 JAKMIP1 JAKMIP3 JAML JCHAIN JHY JPH3 JPH4 JUNB KAT6B KCNA1 KCNA4 KCNA5 KCNAB1 KCNB1 KCNB2 KCNC1 KCNC2 KCND2 KCND3 KCNE3 KCNE4 KCNE5 KCNH1 KCNH5 KCNH7 KCNH8 KCNIP2 KCNIP3 KCNJ11 KCNJ12 KCNJ15 KCNJ3 KCNJ4 KCNJ9 KCNK12 KCNK3 KCNK4 KCNK5 KCNMB1 KCNN1 KCNN2 KCNN3 KCNN4 KCNQ5 KCNS2 KCNT1 KCNT2 KCNV1 KCTD16 KCTD4 KDELR3 KHDRBS2 KIAA0040 KIAA1549L KIF13A KIF18A KIF1A KIF20A KIF21B KIF23 KIF26A KIF2C KIF3A KIF4A KIF5A KISS1R KLF17 KLHDC7A KLHDC7B KLHDC8A KLHL1 KLHL11 KLHL23 KLHL32 KLHL35 KLHL4 KLK7 KLRB1 KLRC2 KLRC3 KLRC4 KLRK1 KMO KMT2A KNDC1 KPNA5 KRT18 KRT7 KRT75 KRT8 KRT80 KSR2 KYNU L1CAM LAIR1 LAMA2 LAMB1 LAMC1 LAMC3 LAMP3 LAPTM5 LAT2 LATS2 LBP LCK LCNL1 LCOR LCP2 LCTL LDAF1 LDHA LDLRAD2 LEFTY2 LENG9 LGALS1 LGALS3 LGALS3BP LGALS9 LGR5 LGR6 LHFPL3 LHFPL4 LHX3 LHX5 LIF LILRA5 LILRA6 LILRB2 LILRB3 LIMS3 LINGO1 LINGO2 LITAF LMNA LMO2 LMTK1 LMTK2 LMX1A LOX LOXL1 LOXL2 LOXL4 LPAR6 LPIN3 LRATD2 LRFN2 LRFN5 LRGUK LRIG1 LRIT2 LRMDA LRP1B LRP4 LRRC10B LRRC15 LRRC25 LRRC32 LRRC36 LRRC4 LRRC61 LRRC7 LRRC8E LRRN4 LRRN4CL LRRTM1 LRRTM2 LRRTM3 LRRTM4 LRTM2 LSP1 LTBR LTF LUM LUZP2 LXN LY6H LY6K LY9 LY96 LYZ MAB21L1 MAB21L2 MACC1 MACF1 MACROD2 MACROH2A2 MADCAM1 MAFF MAGEE1 MAGEL2 MAK MAL2 MAN1C1 MAOB MAP1LC3C MAP2 MAP3K7CL MAP3K9 MAP7D2 MAPK8 MAPK8IP2 MAPT MARCO MARVELD1 MARVELD3 MAST1 MATK MBOAT1 MC4R MCAM MCEMP1 MCF2 MCF2L2 MCHR2 MCMDC2 MCOLN2 MCUB MDGA2 MDK MDN1 MEDAG MEGF11 MELK MEOX2 MEST MET MEX3B MFAP2 MFAP4 MGAT4C MGAT5B MGP MIA MICALL2 MICB MILR1 MIPOL1 MKRN3 MKX MLKL MLPH MMD2 MMP1 MMP11 MMP14 MMP2 MMP7 MMP9 MMRN1 MN1 MND1 MOCOS MORN3 MOXD1 MPP7 MPPED1 MPZL2 MR1 MRC2 MS4A4A MS4A6A MSN MSR1 MSTN MT1A MT1H MT1M MTCL3 MTFR2 MTMR11 MTMR7 MTURN MTUS2 MX1 MX2 MXRA5 MXRA8 MYBL2 MYBPH MYCL MYCN MYD88 MYH15 MYH6 MYH7 MYH7B MYL12A MYL9 MYO16 MYO1G MYO9A MYOD1 MYOF MYOM1 MYORG MYT1 MYT1L NALCN NALF1 NALF2 NAMPT NAP1L2 NAP1L3 NAT1 NAT16 NBEA NBEAL1 NCAM2 NCAPG NCF1 NCF2 NCOA2 NCR3LG1 NDC80 NDN NDRG2 NDST3 NDST4 NECAB2 NEFH NEFL NEFM NEGR1 NEIL3 NEK2 NEK6 NELL1 NET1 NETO1 NEU4 NEURL1 NEUROD1 NEUROD2 NEUROD4 NEUROD6 NEXMIF NFE2L3 NFKBIZ NGFR NIBAN1 NID2 NKAIN1 NKAIN2 NKAIN4 NKD1 NKG7 NKX2-5 NKX3-2 NMI NMNAT2 NMNAT3 NMUR2 NNMT NOG NOL4 NOS1 NOTUM NOX4 NPC2 NPM2 NPNT NPPA NPTX1 NR1H4 NR5A2 NRG3 NRSN1 NRXN1 NRXN2 NRXN3 NSG2 NSUN7 NT5C1A NTN4 NTNG2 NTRK2 NTSR2 NUAK2 NUF2 NUSAP1 NUTM2D NWD2 NXPH1 NYAP2 OAS1 OAS2 OAS3 OASL OCIAD2 OIP5 OLFM3 OLFM4 OLFML2A OLFML2B OLFML3 OLIG1 OLIG2 OLR1 OMG ONECUT2 OPALIN OPCML OPHN1 OPLAH OPRK1 OR2H2 OR2L13 OR4N2 OR51E1 ORC1 OSBPL10 OSCAR OSM OSMR OSR2 OTOS OTP OTUD7A OTX1 P2RX6 P2RX7 P2RY6 P2RY8 P3H2 P4HA2 P4HA3 PABPC1L2A PABPC1L2B PABPC5 PACSIN1 PAH PAIP2B PAK3 PAK5 PAMR1 PANK1 PARD3B PARP12 PARP15 PARP9 PARPBP PARVG PAX1 PAX3 PBK PCBP3 PCDH11X PCDH11Y PCDH15 PCDH20 PCDH7 PCDHA2 PCDHA3 PCDHA5 PCDHA6 PCDHA9 PCDHGA1 PCDHGA2 PCDHGA3 PCDHGB4 PCLAF PCLO PCOLCE PCSK2 PCSK6 PDCD1 PDCD1LG2 PDE11A PDE1A PDE2A PDE6G PDE8B PDGFA PDGFD PDGFRA PDGFRL PDIA2 PDIA4 PDIA5 PDLIM1 PDLIM3 PDLIM4 PDLIM7 PDPN PDZD4 PDZD7 PDZD8 PDZK1IP1 PDZRN4 PECAM1 PER3 PEX5L PGAM2 PGAP4 PGR PHACTR1 PHACTR3 PHETA2 PHF21B PHLDA2 PHLDA3 PHYHIP PHYHIPL PI3 PID1 PIK3C2G PIMREG PIPOX PIRT PITX1 PKIB PLA2G2A PLA2G5 PLAAT4 PLAC8 PLAT PLAU PLAUR PLBD1 PLCB1 PLCB4 PLCH2 PLCL1 PLCXD2 PLCXD3 PLEK PLEK2 PLEKHA4 PLEKHS1 PLIN1 PLIN2 PLK1 PLK3 PLK5 PLOD2 PLP2 PLPPR1 PLPPR3 PLSCR1 PLVAP PMEL PMFBP1 PNCK PNMA3 PNMA5 PNMA8B PNPLA4 PODNL1 POGLUT3 POLE2 POMK PON1 POSTN POU3F4 PPBP PPCS PPFIA2 PPFIA3 PPIAL4C PPIC PPM1L PPP1R1A PPP1R1C PPP1R36 PPP1R3B PPP1R9A PPP2R2C PPP4R4 PRAME PRDM8 PREX2 PRF1 PRG2 PRICKLE3 PRKCB PRKCE PRKCG PRKCZ PRKG2 PRLHR PRMT8 PROC PROCR PROS1 PROX1 PRPS2 PRRT2 PRRX2 PRSS23 PRSS35 PRTG PSD PSMB8 PSMB9 PSORS1C1 PSRC1 PSTPIP1 PTCH1 PTCRA PTGER2 PTGER3 PTGER4 PTGFR PTGFRN PTGIR PTGS1 PTGS2 PTPN22 PTPN5 PTPN7 PTPRR PTPRT PTTG1 PTX3 PVALB PWWP3B PXDNL PYCARD PYGL PYGO1 QNG1 RAB11FIP4 RAB27A RAB27B RAB32 RAB34 RAB36 RAB38 RAB3A RAB3C RAB42 RAB9B RAC2 RAD51 RAD54L RADX RALYL RAMP3 RANBP17 RANBP3L RAP2A RAPGEF4 RARRES1 RARRES2 RASAL1 RASGEF1C RASGRF1 RASL10A RBFOX1 RBFOX3 RBM11 RBM47 RBP1 RBP3 RBPMS RCAN1 RCN3 RCOR2 RD3 RDH10 RDH5 RDM1 RELN REPS2 RET RFLNA RGN RGR RGS1 RGS11 RGS16 RGS22 RGS7 RGS7BP RGS9 RHBDL3 RHOC RHOD RHOH RHOJ RICTOR RIMBP2 RIMS1 RIMS2 RIN1 RINL RIPK3 RIPOR3 RIPPLY2 RNASE2 RNASE3 RNASE4 RNASE6 RND1 RNF135 RNF150 RNF39 ROR2 RPL17 RPL21 RPL39L RPRM RPS6KA1 RPS6KA5 RPS6KA6 RRM2 RSAD2 RSPH9 RSPO3 RTN1 RTN4R RTN4RL1 RTN4RL2 RTP5 RUBCNL RUNDC3A RUNX1 RUNX1T1 RUNX3 RXFP1 RXRG RYR1 RYR2 S100A10 S100A11 S100A13 S100A16 S100A2 S100A3 S100A4 S100A6 S100A8 S100A9 S1PR3 SAA1 SAA2 SACK1D SAMD11 SAMD12 SAMD8 SAMD9 SAMD9L SAPCD2 SASH3 SAT1 SATB1 SCD SCG3 SCGB1D2 SCIMP SCIN SCML4 SCN11A SCN1A SCN2A SCN2B SCN3A SCN3B SCN8A SCNN1B SCNN1G SCRT1 SCRT2 SDC1 SDC4 SDR16C5 SEC24D SEC31B SEC61G SECTM1 SEL1L3 SELL SEMA3D SEMA3E SEMA3F SEMA4A SEMA4G SEMA6B SERINC2 SERINC5 SERPINA1 SERPINA3 SERPINA5 SERPINB1 SERPINB8 SERPINE1 SERPINF1 SERPING1 SERPINH1 SERTAD1 SERTM1 SEZ6 SEZ6L SFN SFRP2 SFRP4 SFTPC SFTPD SGCD SGCG SGCZ SGMS2 SGO1 SGSM1 SH2D1A SH2D2A SH2D4A SH3GL2 SH3GL3 SHANK1 SHANK2 SHC1 SHCBP1 SHD SHISA6 SHISA7 SHISAL1 SHISAL2A SHOX2 SHPRH SHROOM3 SIGLEC1 SIGLEC7 SIGLEC9 SIRPG SIT1 SIX6 SKA1 SKAP1 SKAP2 SLAMF1 SLAMF6 SLAMF7 SLAMF8 SLAMF9 SLC11A1 SLC12A5 SLC14A2 SLC15A2 SLC15A3 SLC16A3 SLC16A7 SLC17A6 SLC17A7 SLC17A8 SLC17A9 SLC1A1 SLC1A2 SLC1A5 SLC1A6 SLC22A3 SLC22A6 SLC24A2 SLC24A3 SLC24A4 SLC25A21 SLC25A24 SLC25A27 SLC25A41 SLC25A43 SLC25A45 SLC27A3 SLC2A10 SLC2A4 SLC2A9 SLC30A3 SLC32A1 SLC34A2 SLC35D3 SLC35F3 SLC38A1 SLC43A3 SLC47A1 SLC47A2 SLC4A10 SLC60A1 SLC67A1 SLC6A1 SLC6A15 SLC6A17 SLC6A7 SLC7A14 SLC7A4 SLC7A7 SLC8A2 SLC8A3 SLC9A2 SLC9A3 SLCO1A2 SLCO5A1 SLFN12 SLIT1 SLITRK1 SLITRK2 SLITRK4 SLITRK5 SLITRK6 SLN SLPI SMAD9 SMAGP SMC4 SMCP SMIM3 SMIM43 SMOC1 SMPD3 SNAI1 SNAI2 SNAP25 SNAP91 SNCB SNCG SNX10 SNX22 SNX31 SNX32 SOCS1 SOCS2 SOCS3 SOCS7 SOD2 SOD3 SOHLH1 SORCS1 SORCS3 SOWAHB SOX1 SOX3 SOX6 SOX8 SP100 SP140L SP7 SP8 SPAG17 SPAG4 SPATA17 SPATA18 SPATA6 SPC24 SPHK1 SPHKAP SPI1 SPINK8 SPINT1 SPOCD1 SPON1 SPON2 SPP1 SPPL2C SPRN SPRY1 SPRY4 SPTB SPTBN2 SPX SQOR SRGN SRPX2 SRRM3 SRRM4 SSH3 SST SSTR1 SSTR2 SSTR3 SSTR5 ST14 ST6GAL2 ST8SIA2 ST8SIA3 ST8SIA4 STAC STAR STC1 STEAP1 STEAP3 STK32B STMN2 STOX1 STOX2 STRA6 STUM STX11 STX1B STXBP1 STXBP5L STXBP6 STYK1 SULT4A1 SUSD2 SUSD5 SV2B SVOP SWAP70 SYCE1 SYCP2L SYDE1 SYDE2 SYN1 SYN2 SYN3 SYNC SYNGR2 SYNPO2L SYNPR SYP SYT1 SYT10 SYT13 SYT14 SYT15 SYT2 SYT4 SYT5 SYT6 SYT9 TACC3 TACR1 TACSTD2 TAFA1 TAFA2 TAFA3 TAGLN TAGLN2 TAOK1 TAP1 TAS2R31 TAS2R4 TBC1D10C TBR1 TC2N TCAF1 TCAF2 TCEA3 TCEAL2 TCERG1L TCF7 TCHH TCIM TCIRG1 TDO2 TDRD5 TEAD2 TEAD3 TEAD4 TEF TENM2 TENT5A TENT5B TES TET1 TEX15 TEX26 TFAP2B TFCP2L1 TFPI TFPI2 TGFB1I1 TGFB2 TGFBI TGIF1 TGM5 THBD THBS1 THEMIS2 THSD4 TICAM2 TIFA TIMP1 TJP2 TK1 TLCD3B TLL1 TLR2 TLR8 TLX1 TM4SF1 TMBIM1 TMCC2 TMEFF2 TMEM100 TMEM106C TMEM121B TMEM130 TMEM132B TMEM132C TMEM132D TMEM151B TMEM154 TMEM158 TMEM165 TMEM176A TMEM176B TMEM179 TMEM196 TMEM215 TMEM255B TMEM26 TMEM35A TMEM37 TMEM61 TMEM63C TMEM71 TMOD2 TMSB10 TMT1B TNC TNFAIP2 TNFAIP6 TNFAIP8 TNFRSF10C TNFRSF11B TNFRSF12A TNFRSF14 TNFRSF18 TNFRSF19 TNFRSF1A TNFRSF4 TNFSF12-TNFSF13 TNFSF13B TNFSF14 TNK2 TNNI2 TNNT1 TNNT2 TNR TNRC6C TOM1L1 TOP2A TOX TOX3 TPM4 TPPP TPPP3 TPRG1 TPX2 TRAM1L1 TRDN TREM1 TREM2 TREML2 TRH TRHDE TRIM17 TRIM21 TRIM22 TRIM38 TRIM6 TRIM67 TRIP6 TROAP TRPC3 TRPC5 TRPM8 TSHR TSPAN2 TSPO TSPOAP1 TSTD1 TTBK2 TTC12 TTC3 TTC39A TTC9B TTK TTPA TUB TUBA1C TUBB6 TWIST1 TXLNB TYMP TYMS TYROBP UBD UBE2C UBE2QL1 UCN2 UCP2 UGT8 ULBP1 ULBP2 ULBP3 UNC13A UNC13C UNC5A UNC5D UNC79 UNC80 UNC93B1 UPK2 UPP1 UPP2 USH1C USP43 USP49 USP51 USP54 VAMP5 VAMP8 VASN VAT1L VAV3 VAX2 VDR VEGFA VENTX VEPH1 VGLL2 VIM VIP VIPR2 VNN1 VNN2 VPS13D VRK2 VSIG4 VSNL1 VSTM1 VSTM2A VSTM2B VSTM2L VWA1 VWA2 VWA5B2 VWC2 VWC2L VWF WASF1 WASF3 WDR38 WDR62 WDR86 WDR87 WEE1 WFDC2 WFIKKN1 WIF1 WIPF3 WNK1 WNK2 WNK3 WNT10B WNT16 WNT3 WNT7B WSCD2 WT1 WWTR1 XAF1 XKR4 XKR7 XKR8 YBX3 YPEL4 ZAP70 ZBP1 ZBTB16 ZBTB20 ZBTB42 ZC3H12B ZDHHC12 ZDHHC22 ZDHHC23 ZFP36 ZFR2 ZIC3 ZIM2 ZMYND10 ZMYND12 ZNF208 ZNF248 ZNF423 ZNF483 ZNF488 ZNF492 ZNF534 ZNF560 ZNF578 ZNF676 ZNF681 ZNF683 ZNF704 ZNF727 ZNF804A ZNF827 ZNF90 ZNF98 ZSCAN1 ZSCAN23 ZYX
